Paper: PMC6502844
Source: Rummagene, which extracts columns of genes from supplementary tables. Genes are given as human symbols even where the study used another organism, and not in the table's order.

Column: 41598_2019_Article_43402.nxml--Gene_Symbol
Caption: The authors used Total RNA Purification kit (Norgen Biotek Corp™) to extract RNA to **1**  TaqMan Gene Expression probe used in the studiesEGR1NGFRVEGFABDNFICE2NGFIGF1ACTB
Genes (8): ACTB, BDNF, EGR1, ICE2, IGF1, NGF, NGFR, VEGFA
